Paper: PMC12729191 (part 3 of 3)
Source: Rummagene, which extracts columns of genes from supplementary tables. Genes are given as human symbols even where the study used another organism, and not in the table's order.

Column: 13046_2025_3568_MOESM7_ESM.xlsx-Up-regulated_DEGs-GSE54002-Up_n_617
Genes (600): ABCA12, ABCA3, ABCG1, ABHD2, ACOT4, ACOT7, ADA, ADAM12, ADGRB2, ADGRF5, AEBP1, AGT, ALG3, ALYREF, AMPH, ANKRD22, ANLN, ANP32E, ANTKMT, ANXA9, APOC1, APOLD1, ARNT2, ARPC1B, ASAP1, ASF1B, ASPM, ASPN, ATAD2, ATL3, ATP6V1C1, AUNIP, AURKA, AURKB, AZIN1, B3GALNT1, BASP1, BGN, BIRC5, BLM, BMPR1B, BORA, BRICD5, BST2, BUB1, BUB1B, C20orf204, C2CD4A, C4orf46, C6orf141, CACYBP, CAPN9, CAPS, CBLN2, CBX3, CCDC137, CCDC167, CCL8, CCNA2, CCNB1, CCNB2, CCND1, CCNE1, CCNE2, CCNF, CD163, CD99, CDC20, CDC25A, CDC25B, CDC25C, CDC45, CDC6, CDC7, CDCA2, CDCA3, CDCA5, CDCA8, CDK1, CDK16, CDK5, CDKN2A, CDKN2C, CDKN3, CEACAM5, CEACAM6, CEL, CELSR3, CENPE, CENPK, CENPM, CENPU, CENPX, CEP43, CEP55, CERS2, CFB, CHAC2, CHEK1, CHEK2, CHRD, CHTF18, CILP, CISD3, CKAP2L, CKS2, CLGN, CLSTN2, CNIH4, CNTNAP2, COL10A1, COL11A1, COL12A1, COL15A1, COL1A1, COL1A2, COL3A1, COL4A1, COL5A1, COL5A2, COL6A3, COMP, COX17, COX6C, CPA3, CREB3L1, CRIP1, CTHRC1, CTPS1, CTPS2, CTSA, CTSD, CTSK, CXCL10, CXCL11, CXCL12, CXCL13, CXCL9, CYBC1, CYP2B6, DBN1, DBNDD1, DDX39A, DEPDC1, DEPDC1B, DESI1, DGAT1, DHCR7, DHTKD1, DLGAP5, DNA2, DNAJC1, DNAJC22, DNM1L, DNMT3B, DONSON, DOP1B, DPP3, DTL, DYNC2I2, E2F7, E2F8, ECM1, ECT2, EEF1A2, EGFL6, ELMOD2, ELOVL6, EMC9, EME1, EMP2, EPHX1, EPN3, EPSTI1, ERCC6L, ESPL1, ESRP1, ETNK2, EXO1, EZH2, F12, F13A1, FABP5, FADS2, FAH, FAM111B, FAM50A, FANCA, FANCI, FAP, FASN, FBLN1, FBLN2, FBN1, FBXL6, FBXL7, FBXO6, FEN1, FLAD1, FLVCR1, FN1, FNDC1, FOXM1, FSIP1, FUCA2, FZD2, G6PD, GALNT18, GALNT2, GALNT6, GAS2L3, GFUS, GGCX, GINS1, GJB2, GLRX2, GLUL, GMFB, GNB1, GOLT1B, GPC4, GPI, GPR107, GPR137C, GPR19, GPRC5A, GPSM2, GPT2, GREB1L, GREM1, GRINA, GSPT1, GTSE1, H1-2, H2AC17, H2AC8, H2AX, H2AZ2, H2BC12, H2BC12L, H2BC5, H2BC9, H4C4, H4C8, HAGHL, HES6, HGH1, HILPDA, HJURP, HMGB3, HMMR, HOMER3, HOXC10, HOXC9, HOXD8, HPN, HSD17B6, HSD3B7, HSPB1, HTRA3, HYLS1, IDO1, IER5L, IFI27, IFI44L, IFI6, IFIT1, IFITM1, IGFBP7, IGSF9, IL20, IL4I1, IMPDH1, INSIG1, INTS7, IRF7, IRF9, ISG15, JCAD, JPT1, KCNE4, KCTD21, KCTD5, KDELR3, KIF11, KIF14, KIF15, KIF18A, KIF18B, KIF20A, KIF22, KIF23, KIF2C, KIF4A, KIFC2, KISS1R, KMO, KNSTRN, KNTC1, LAGE3, LAMA4, LAMB1, LAMP5, LAMTOR2, LARP4B, LGALS3BP, LMNB1, LMNB2, LOXL1, LPCAT1, LRP8, LRRC10B, LRRC32, LRRC45, LTAP1, LUM, MANEAL, MAPK13, MBOAT7, MCM10, MCM2, MCM4, MCM6, MCM8, MCRIP2, ME1, MELK, METRN, METRNL, MEX3A, MFAP2, MFAP5, MIEN1, MIF, MKI67, MLLT11, MMP1, MMP12, MMP13, MMP9, MORC4, MRPL13, MRPL17, MRPL24, MRPL42, MRPS34, MSI2, MSMB, MST1R, MTCH2, MTCL1, MTERF3, MTFR2, MX1, MX2, MYBL1, MYBL2, NAXE, NBPF4, NCAPG, NCAPH, NCF2, NDC1, NDC80, NECAB3, NEDD1, NEIL3, NEK2, NELL2, NEURL1B, NICOL1, NID2, NINJ2, NKAIN1, NME1, NME4, NMU, NOX4, NQO1, NRN1, NUAK1, NUDT1, NUF2, NUP210, NUSAP1, NVL, OAS1, OAS2, OAS3, OASL, OAZ3, OIP5, OLFML2B, ORC6, ORMDL2, OSR2, PAFAH1B3, PAQR4, PARP1, PARP9, PBK, PBX1, PCK2, PCLAF, PCNA, PCOLCE, PDE10A, PDGFRB, PDGFRL, PDIA4, PDZD11, PGAP6, PIK3R3, PIMREG, PIR, PITX1, PLK1, PLK4, PLOD3, PLPP4, PLPP5, PMEPA1, PMM2, PNP, PNPT1, POC1A, POLE2, POLQ, POLR3K, PPM1J, PPP1R16A, PRAF2, PRAME, PRC1, PRDX4, PRRT2, PRRT3, PRXL2A, PSENEN, PSMB3, PSRC1, PTK6, PTTG1, PYCARD, PYCR1, PYCR3, RAB26, RAB27A, RAB31, RABIF, RACGAP1, RAD21, RAD51AP1, RAD54B, RAD54L, RAMP1, RECQL4, REPS2, RET, RGS16, RGS22, RGS4, RHBDD3, RHPN1, RIPOR3, RIT1, RMI1, RMI2, RNASE1, RNASEH2A, RND1, RNF213, RNF24, RPN2, RRM2, RSAD2, RUSC1, S100A14, S100A7, S100P, SAC3D1, SACK1D, SANBR, SAPCD2, SBK1, SCD, SCO2, SEC61A2, SECTM1, SELENOI, SERPINH1, SFRP2, SFRP4, SGO2, SHCBP1, SIX1, SIX2, SIX4, SKA2, SKA3, SKP2, SLC16A14, SLC27A2, SLC2A10, SLC2A4RG, SLC2A6, SLC33A2, SLC39A4, SLC4A2, SLC50A1, SLC52A2, SLC7A5, SLC7A6, SMC2, SMC4, SNRNP25, SORD, SPAG4, SPAG5, SPARC, SPC24, SPC25, SPOCK1, SQLE, SRXN1, SSR1, ST3GAL1, STARD10, STAT1, STIL, SULF1, SULF2, SUSD2, SYNGR3, SYT1, TACC3, TAP1, TCF19, TDO2, TEDC2, TFF3, TGM2, THBS2, THY1, TICRR, TIMELESS, TIMP2, TINCR, TIPE1, TK1, TLCD1, TM7SF2, TMBIM6, TMEM132A, TMEM147, TMEM184A, TMEM80, TMEM97, TNFAIP6, TNFSF4, TNNT1, TOP2A, TPD52, TPX2, TRIM14, TRIM59, TRIP13, TSPAN1, TTK, TTLL7, TUBB, TUBG1, TWIST1, TYMP, TYMS, TYRP1, UBE2C, UBE2S, UBE2T, UBFD1, UGGT1, UHRF1, UNC5A, UNC5B, UQCC3, USP18, VANGL1, VCAN, VOPP1, VWF, XG, YIPF6, ZDHHC9, ZFX, ZIC2, ZNF239, ZNF367, ZNF557, ZNF692, ZWINT

Column: 13046_2025_3568_MOESM7_ESM.xlsx-Up-regulated_DEGs-GSE134359-Up_n_1827
Genes (1683): AARD, ABAT, ABCA12, ABCA3, ABCC1, ABCC5, ABCD1, ABCG1, ABHD17C, ABHD2, ABHD3, ACLY, ACOT13, ACOT4, ACOT7, ACP2, ACTR1A, ADA2, ADAM8, ADAMDEC1, ADAMTS2, ADAMTS4, ADAP2, ADAR, ADCY9, ADGRB2, ADIPOR1, ADIPOR2, ADPRHL1, AEBP1, AGMAT, AGPAT1, AGR2, AGR3, AGT, AHCY, AIF1, AIMP2, AKAP5, AKR7A3, ALAS1, ALDH18A1, ALDH1B1, ALDH3B2, ALG1, ALG3, ALOX5AP, ALPK2, ALYREF, ANKEF1, ANKRD22, ANLN, ANO9, ANXA9, AP1M2, AP2A1, AP2S1, APEH, APEX2, APMAP, APOBEC3A, APOBEC3B, APOC1, APOL1, APOO, AQP9, ARAF, ARF5, ARFGEF3, ARHGAP1, ARHGAP11A, ARHGAP11B, ARHGDIA, ARHGDIB, ARHGEF11, ARHGEF39, ARID3A, ARL2, ARL3, ARL6IP1, ARL8A, ARNT2, ARPC1B, ARRB2, ASAH1, ASF1B, ASPM, ASPN, ATAD2, ATIC, ATP13A1, ATP13A2, ATP2A3, ATP5F1D, ATP5IF1, ATP5PD, ATP6AP1, ATP6AP2, ATP6V0B, ATP6V0D1, ATP6V0D2, ATP6V0E1, ATP6V1E1, ATP6V1F, ATXN2L, ATXN7L3, AURKA, AURKB, B2M, B4GALNT4, B4GALT2, BAG6, BAHD1, BASP1, BAX, BCAP31, BCAS1, BCAT1, BCAT2, BCKDK, BCL2A1, BCL9, BCOR, BGN, BHLHE40, BICDL1, BIK, BIN2, BIRC5, BLM, BLNK, BLOC1S3, BLTP3A, BLVRA, BLVRB, BMP8A, BMPR1B, BOLA2, BPIFB1, BPNT1, BRCA2, BRI3BP, BRIP1, BSG, BST2, BTK, BUB1, BUB3, C11orf24, C19orf53, C1QC, C1orf53, C1orf56, C2, C2CD2L, C3AR1, C3orf80, C4B, C5AR1, C5AR2, C6orf136, C6orf141, CA12, CABLES2, CACNA1H, CACNA2D2, CACNB3, CACNG4, CALR, CALU, CANT1, CAP1, CAPN1, CAPN13, CAPN9, CARM1, CBLC, CBLN2, CBX4, CCDC117, CCDC167, CCL11, CCL18, CCL19, CCL22, CCL4, CCL5, CCN4, CCNA2, CCNB1, CCNB2, CCNE1, CCNE2, CCNF, CCNK, CCNP, CCR1, CCR4, CCR7, CCT3, CD163, CD2, CD22, CD27, CD37, CD38, CD3E, CD3G, CD4, CD5, CD52, CD53, CD68, CD74, CD80, CD84, CD86, CDC20, CDC25A, CDC25C, CDC45, CDC6, CDC7, CDCA2, CDCA3, CDCA8, CDCP1, CDH1, CDH2, CDK1, CDK16, CDK2AP2, CDK4, CDK5, CDKN2A, CDKN2B, CDKN3, CDT1, CDYL2, CEACAM5, CEACAM6, CELSR1, CELSR2, CEMIP, CENPA, CENPE, CENPF, CENPH, CENPI, CENPK, CENPL, CENPN, CENPQ, CENPU, CEP55, CEP85, CERCAM, CERS2, CERS4, CERS6, CFAP20DC, CFAP47, CFB, CGA, CGAS, CHAD, CHAF1B, CHCHD2, CHEK1, CHML, CHMP5, CHPF, CHRNA1, CHRNA6, CHST1, CHST11, CIART, CIB1, CILP, CIP2A, CIT, CKAP2, CKAP2L, CKAP5, CKS2, CLCN7, CLDN3, CLEC3A, CLEC5A, CLEC7A, CLGN, CLIC1, CLN6, CLPB, CLPP, CLPTM1, CLPTM1L, CLSPN, CLSTN3, CLTC, CMPK2, CNDP2, CNIH2, CNNM4, CNPPD1, COA6, COG7, COL10A1, COL11A1, COL12A1, COL1A1, COL1A2, COL3A1, COL5A2, COL8A1, COLGALT1, COMP, COPA, COPE, COPG1, CORO1B, CORO2A, COTL1, COX5A, COX5B, COX6A1, COX6B1, COX6C, COX7A2, CPA3, CPA6, CPNE7, CRAT, CREB3, CREB3L1, CREB3L4, CRIP1, CRTC1, CRYGD, CSE1L, CSF1R, CST1, CST2, CST4, CST7, CTDNEP1, CTHRC1, CTSA, CTSB, CTSC, CTSD, CTSL, CTSS, CUEDC1, CUTA, CUX1, CXCL10, CXCL11, CXCL9, CXCR4, CYB561, CYB5A, CYB5R1, CYBA, CYBB, CYC1, CYFIP2, CYP21A2, CYP2B6, CYP2S1, DAD1, DAP3, DARS2, DAXX, DBF4, DCAF10, DCAF12, DCAF7, DCLRE1A, DCPH1, DCTPP1, DCXR, DDA1, DDIAS, DDX39A, DDX60, DEGS2, DENND1B, DEPDC1, DEPDC1B, DERL1, DGAT1, DHCR24, DHCR7, DHRS13, DHTKD1, DIAPH3, DIO1, DLGAP5, DMAC2, DMXL2, DNA2, DNAJA1, DNAJB1, DNAJC1, DNAJC12, DNAJC14, DNAJC5B, DNASE2, DNMT1, DOCK2, DOLK, DOP1B, DPM2, DPP3, DPP9, DPY30, DRAP1, DTL, DTX3L, DUSP4, DYNLL2, DYNLRB1, E2F1, E2F2, E2F3, E2F5, E2F7, E2F8, EAF1, ECM1, ECT2, EDEM3, EDN2, EEF1A2, EEIG1, EFHD2, EFNA4, EFR3B, EIF2AK1, EIF2AK2, EIF2S2, EIF4A3, EIF4G1, EIF6, ELF4, ELOVL6, EME1, EMP2, EMP3, ENC1, ENO2, ENPP1, ENPP5, ENTPD5, ENTREP3, EOMES, EPCAM, EPHB2, EPN1, EPN3, EPPK1, EPRS1, EPS15L1, EPSTI1, EPYC, ERH, ERMP1, ERP27, ESCO2, ESM1, ESPL1, ESR1, ESRP1, ETV7, EVI2B, EVL, EXO1, EXOSC4, EZH2, F8A2, FADS2, FAM111B, FAM114A1, FAM120A, FAM234B, FANCA, FANCD2, FANCF, FANCI, FAP, FARSA, FASN, FBP1, FBRS, FBXO16, FBXO46, FCER1G, FCGR1A, FCGR2A, FCGR2B, FCGR2C, FCGR3A, FCGR3B, FCMR, FCRL3, FEN1, FERMT3, FGD3, FHDC1, FIBP, FKBP10, FKBP2, FKBP4, FLAD1, FLVCR2, FMNL1, FN1, FNDC1, FOXA1, FOXD2, FOXK2, FOXM1, FOXP3, FOXP4, FOXRED2, FPR3, FTL, FUCA1, FYB1, FZD2, FZD8, G6PC3, G6PD, GAA, GALM, GALNS, GALNT2, GALNT6, GALNT7, GAPDH, GAS2L3, GATA3, GATAD2B, GBA1, GBP4, GBP5, GDE1, GDF15, GET3, GFUS, GGCT, GGPS1, GINS1, GINS2, GIPC1, GJB2, GK, GLIS2, GLMP, GLO1, GLRX2, GLUL, GMIP, GNG5B, GOLM1, GOT2, GP2, GPAA1, GPC4, GPI, GPR137, GPR137B, GPR139, GPR183, GPR65, GPR84, GPRIN3, GPSM2, GPX8, GRAMD1A, GRB2, GREM1, GRHL2, GRINA, GRK2, GRN, GSK3A, GSKIP, GSPT1, GSR, GTF2IRD1, GTF3A, GTF3C1, GTF3C6, GTSE1, GUCD1, GUSB, GYS1, GZMA, GZMB, GZMK, H1-10, H1-2, H1-4, H2AC11, H2AC12, H2AC13, H2AC15, H2AC16, H2AC17, H2AC19, H2AC20, H2AC21, H2AC25, H2AC4, H2AC6, H2AC8, H2AX, H2AZ1, H2BC11, H2BC12, H2BC14, H2BC15, H2BC17, H2BC21, H2BC26, H2BC3, H2BC5, H2BC9, H3C1, H3C10, H3C12, H3C13, H3C15, H3C2, H3C3, H3C4, H3C6, H3C7, H3C8, H4C1, H4C11, H4C15, H4C16, H4C3, H4C4, H4C5, H4C8, H4C9, HACD3, HACD4, HAVCR2, HCFC1, HCK, HCST, HERC6, HEXB, HGH1, HID1, HIGD2A, HJURP, HK2, HLA-A, HLA-B, HLA-C, HLA-DMB, HLA-DOA, HLA-DPA1, HLA-DQA2, HLA-DQB1, HLA-DRA, HLA-DRB1, HLA-DRB3, HLA-DRB4, HLA-DRB5, HMG20B, HMGB3, HMMR, HMOX1, HNRNPF, HOXB5, HOXC10, HOXC11, HOXC13, HOXC8, HOXC9, HPRT1, HPS3, HPSE, HS6ST3, HSD17B10, HSD3B7, HSF1, HSH2D, HSPA1A, HSPA1B, HSPA5, HSPA8, HSPB1, HTRA3, HYLS1, HYOU1, IARS2, IBSP, ICAM1, ICMT, ICOS, IDH2, IDO1, IER3, IER3IP1, IER5L, IFI27, IFI30, IFI35, IFI44, IFI44L, IFI6, IFIH1, IFIT1, IFIT2, IFIT3, IGFL3, IGSF6, IGSF9, IKZF3, IL10RA, IL18, IL20, IL2RA, IL2RB, IL2RG, IL4I1, ILF2, IMPDH1, INHBA, INPPL1, INSYN2A, INTS7, IPO13, IPO9, IPPK, IQANK1, IQGAP3, IQSEC2, IRF8, ISG20L2, ITGA11, ITGAL, ITGAM, ITGAX, ITGB2, ITIH6, ITPR3, ITPRIPL2, JMJD8, JPT1, JTB, JUNB, JUP, KCNE4, KCNH1, KCNJ11, KCNJ3, KCNK15, KCNK6, KCTD13, KCTD17, KCTD5, KDELR1, KDELR2, KDELR3, KDM5B, KEAP1, KIF11, KIF14, KIF15, KIF18A, KIF18B, KIF20A, KIF20B, KIF21A, KIF23, KIF24, KIF26B, KIF2C, KIF4A, KIFC1, KIR2DS3, KLC2, KLHDC7B, KLHL38, KLHL6, KMO, KNL1, KNSTRN, KPNA2, KRAS, KRT18, KRT19, KRT8, KRTAP5-8, KRTCAP2, LAG3, LAMP3, LAMP5, LAP3, LAPTM4B, LAPTM5, LASP1, LCP1, LCP2, LDLRAD1, LDOC1, LEF1, LEO1, LETM2, LGALS3BP, LGALS8, LGALS9, LGALS9B, LGALS9C, LGMN, LILRB2, LILRB4, LIMK1, LIN37, LLGL2, LMAN2, LMNB1, LMNB2, LNX2, LOX, LOXL1, LPCAT1, LPCAT3, LRFN1, LRG1, LRP8, LRRC15, LRRC31, LRRC46, LRRC61, LRRCC1, LSM1, LSM12, LSM14B, LSM2, LSM4, LSR, LST1, LTAP1, LUM, LY6E, LY86, LYPD3, LYPLA1, LYPLA2, LYSMD1, LYZ, M6PR, MAD2L1, MAGED1, MAGED2, MAN2B1, MANF, MAPK13, MAPK8IP2, MAPKAPK2, MARCKS, MARK4, MARVELD2, MATN3, MAZ, MBOAT2, MBOAT7, MCM10, MCM2, MCM3, MCM4, MCM6, MCOLN1, ME1, MED14, MED25, MED29, MEF2D, MELK, MEN1, METRN, METTL13, MEX3A, MFAP2, MFSD12, MGAT4A, MGRN1, MIA3, MICAL2, MICB, MID1IP1, MIDN, MIEN1, MIF, MIF4GD, MILR1, MINDY1, MISP, MKI67, MKNK2, MLEC, MLLT11, MLPH, MLST8, MMP1, MMP11, MMP12, MMP13, MMP14, MMP3, MMP9, MND1, MNDA, MOCS3, MOXD1, MPDU1, MPEG1, MPHOSPH9, MPV17L2, MRPL21, MRPL41, MRPL51, MRPL58, MRPS18B, MRPS23, MRPS30, MRPS34, MRPS35, MRPS7, MS4A1, MS4A14, MSI2, MSR1, MSRB1, MSRB2, MST1R, MTDH, MTFR2, MTHFD2, MTSS1, MUC1, MUC5B, MVP, MX1, MXRA5, MYBL1, MYBL2, MYD88, MYDGF, MYORG, NABP2, NACC1, NAGA, NAPA, NAT1, NBPF4, NBPF6, NCAPD2, NCAPG, NCAPG2, NCAPH, NCDN, NCEH1, NCF1, NCKAP1L, NCLN, NCSTN, NDC1, NDC80, NDOR1, NDUFA11, NDUFA2, NDUFA6, NDUFAB1, NDUFB10, NDUFB11, NDUFB3, NDUFS8, NECTIN2, NEIL3, NEK2, NELL2, NETO2, NFE2L3, NHERF1, NIBAN2, NINJ1, NIPSNAP1, NKAIN1, NKG7, NLK, NOL4L, NOMO1, NOMO2, NOMO3, NOP10, NOP2, NOX4, NPL, NPNT, NPRL3, NQO1, NR2F6, NRSN2, NSF, NTAQ1, NTM, NUAK2, NUCB2, NUF2, NUP210, NUP62, NUSAP1, NVL, OAS1, OAS2, OAS3, OASL, OGDH, OIP5, OLFML2B, OLR1, OR10D3, OR10G7, OR2B6, ORAI2, ORAI3, ORC1, ORC6, OSGIN2, OSTC, OTUD7B, P2RX4, P2RY10, P2RY8, P3H4, P4HA1, P4HB, PACC1, PAFAH1B3, PAK1, PAK2, PAK4, PAK6, PAQR4, PAQR6, PARD6B, PARK7, PARP1, PARP10, PARP12, PARP9, PARPBP, PAX9, PBK, PCDH17, PCGF2, PCK2, PCLAF, PCNA, PCNX3, PDE4A, PDIA3, PDIA4, PDZD11, PFN1, PGAP6, PGD, PGK1, PHAF1, PHKG2, PI4K2A, PIERCE2, PIEZO2, PIGT, PIGU, PIK3AP1, PIK3CG, PIK3R2, PIK3R5, PILRA, PIM2, PIP4K2C, PITX1, PKM, PKN1, PLA2G2D, PLA2G7, PLAAT4, PLAU, PLAUR, PLBD2, PLEK, PLEKHF2, PLK1, PLK4, PLP2, PLPP4, PLPP5, PLPPR2, PLXNA3, PLXNC1, PMAIP1, PMEPA1, PMVK, PNKD, PNP, PNPO, PODXL2, POFUT1, POLA2, POLD4, POLDIP2, POLH, POLQ, POLR2E, POLR2G, POLR2I, POLR2K, POLR3K, POMP, POP7, POSTN, POTEB, POTEC, POTED, POTEG, POTEH, POTEM, PPCS, PPDPF, PPEF1, PPIB, PPIF, PPIL1, PPM1G, PPM1H, PPM1J, PPP1CA, PPP1R18, PPP1R2B, PPP2R2C, PPP2R5D, PPP4C, PPP6R1, PPT1, PRADC1, PRAF2, PRC1, PRCC, PRDX1, PRDX2, PRDX4, PRDX5, PREB, PREX1, PRIM1, PRKACA, PRKCD, PRPF19, PRPS1, PRR11, PRR12, PRR13, PRR14, PRR15, PRR15L, PRRC2A, PRRG4, PRSS22, PRSS8, PRUNE1, PSAP, PSENEN, PSMA2, PSMA6, PSMA7, PSMB3, PSMB5, PSMC4, PSMD10, PSMD11, PSMD13, PSMD14, PSMD2, PSMD3, PSMD8, PSME1, PSME2, PTGS1, PTMS, PTP4A1, PTPN1, PTPN6, PTPRC, PTPRJ, PTTG1, PXDN, PYCARD, PYCR1, PYCR2, PYGO2, QSOX1, R3HDM1, R3HDM4, RAB11FIP4, RAB13, RAB1B, RAB20, RAB25, RAB26, RAB2A, RAB31, RAB3A, RAB3B, RAB3D, RAB5B, RAB5C, RAB6C, RAB8A, RAC2, RAC3, RACGAP1, RAD21, RAD23A, RAD23B, RAD51, RAD51AP1, RAD54B, RAD54L, RAD9A, RALGPS2, RARA, RASEF, RASGRP1, RAVER1, RCC2, RCN3, RDH11, REEP4, REEP6, REPIN1, REPS2, RET, RETREG1, RFWD3, RFX5, RFXANK, RGS1, RGS16, RHBDD2, RHBDF2, RHOD, RHOF, RHOG, RHOH, RIDA, RIGI, RIPK2, RIPPLY3, RMI1, RMND1, RNASE1, RNASE6, RNASEH2A, RND1, RNF114, RNF167, RNF187, RNF19B, RNF208, RNF213, RNF26, RNF5, RNFT2, RNPEP, RNPS1, ROGDI, RPL14, RPL39L, RPN1, RPN2, RPRD2, RRM1, RRM2, RRM2B, RRP36, RSAD2, RSKR, RTKN2, RTL8A, RUMY1, RUMY2, RUMY3, RUMY4, RUNX2, RUSF1, RUVBL1, RUVBL2, S100A14, S100P, S1PR3, SACK1D, SACK1H, SAE1, SAMD10, SAMD9, SAMD9L, SAMSN1, SBK1, SCAMP2, SCCPDH, SCD, SCIMP, SCIN, SCN1B, SCNM1, SCRT2, SCUBE3, SDC1, SDF2L1, SDHC, SDR16C5, SDS, SEC16A, SEC23B, SECTM1, SELENOI, SELENON, SELENOT, SELL, SELPLG, SEMA3F, SEPHS2, SERPINA1, SERPINE1, SERPINH1, SEZ6L2, SF3B4, SF3B5, SFN, SGO1, SGPL1, SH3BGRL3, SH3GL1, SHARPIN, SHCBP1, SHKBP1, SHMT2, SHTN1, SIAH2, SIDT1, SIGLEC1, SIGLEC10, SIGLEC8, SIGLEC9, SIGMAR1, SIM2, SIPA1L3, SIRPG, SIX1, SIX4, SKA1, SKA2, SKA3, SKAP1, SKIL, SLAMF6, SLAMF8, SLC10A3, SLC11A1, SLC12A7, SLC15A3, SLC16A3, SLC16A6, SLC1A1, SLC1A4, SLC24A2, SLC25A10, SLC25A19, SLC25A22, SLC25A35, SLC25A39, SLC25A44, SLC25A5, SLC27A2, SLC27A4, SLC29A3, SLC2A1, SLC2A10, SLC30A1, SLC30A8, SLC31A1, SLC35A2, SLC35B2, SLC35E1, SLC35F6, SLC37A2, SLC38A12, SLC39A11, SLC39A6, SLC39A7, SLC44A1, SLC44A2, SLC44A4, SLC4A8, SLC50A1, SLC6A6, SLC6A8, SLC6A9, SLC7A11, SLC7A5, SLC7A6, SLC7A7, SLC7A8, SLC9A1, SLC9A2, SLCO2B1, SLX4IP, SMAP2, SMC2, SMC4, SMG5, SMG7, SMPD1, SMPD4, SMS, SNAI1, SNRPB2, SNRPD1, SNX10, SORD, SOX2, SP110, SPAG1, SPARC, SPC25, SPDEF, SPI1, SPINT1, SPINT2, SPOCK1, SPP1, SPR, SPRING1, SQLE, SQOR, SRD5A3, SREBF1, ST3GAL1, ST8SIA4, STAP1, STARD10, STAT1, STAT2, STAU1, STIL, STIP1, STMND1, STRN4, STX6, STXBP2, STYXL1, SUCO, SULF1, SULT2B1, SUPT4H1, SYNGR2, SYT13, SYVN1, TACC3, TAF13, TAF6, TAGLN2, TALDO1, TANC2, TAP1, TAPBP, TARS2, TASL, TBC1D2, TBC1D30, TCF19, TDO2, TDRKH, TEAD4, TESMIN, TFAP2A, TFEC, TFF1, TFRC, TGFB1, TGM2, THBS4, THEM6, THOC6, THY1, TICRR, TIMELESS, TIMM10, TIMM17A, TIMM23, TIPRL, TJP3, TK1, TLCD1, TLE3, TLR7, TLR8, TLR9, TM9SF4, TMCO1, TMED9, TMEM106C, TMEM126A, TMEM145, TMEM147, TMEM14A, TMEM160, TMEM179B, TMEM184A, TMEM203, TMEM214, TMEM238, TMEM268, TMEM54, TMEM63B, TMEM63C, TMEM79, TMEM86A, TMEM97, TMSB10, TMX2, TNFAIP3, TNFAIP6, TNFRSF9, TNFSF13B, TNFSF4, TNS3, TOB1, TOMM34, TOMM5, TOP2A, TOR1AIP2, TOX3, TP53INP1, TP53INP2, TPD52, TPI1, TPMT, TPP1, TPSAB1, TPX2, TRAF7, TRAFD1, TRAPPC1, TRAT1, TREM1, TRIB3, TRIM14, TRIM21, TRIM25, TRIM28, TRIM59, TRIP13, TROAP, TRPA1, TSPAN1, TSPAN13, TSPAN15, TSTD1, TTC9, TTK, TTLL12, TTYH3, TUBA1B, TUBA1C, TUBB, TUBB4B, TUBG1, TUFT1, TXN, TXNDC12, TYMS, TYROBP, UBA1, UBALD1, UBALD2, UBAP2L, UBD, UBE2C, UBE2L6, UBE2M, UBE2Q1, UBE2S, UBE2T, UBL5, UBQLN4, UCHL1, UCP2, UGCG, UGDH, UHMK1, UHRF1, ULBP1, UNC5B, UNC93B1, USF1, USF2, USP18, USP21, USP5, UTS2, VAMP8, VANGL1, VASP, VAV1, VAV3, VBP1, VCAN, VEGFA, VEZF1, VOPP1, VPS25, VPS28, VPS72, VSIG4, WAS, WASHC5, WBP11, WDHD1, WDR62, WDR76, WIPF2, WIPI1, WNK4, WSB2, WWP1, XBP1, XPO5, XPO6, XRCC2, YEATS4, YIF1B, YIPF1, YIPF2, YIPF3, YRDC, YTHDF1, ZBTB12, ZBTB2, ZBTB41, ZC3H3, ZDHHC12, ZDHHC16, ZFP69B, ZFPL1, ZG16B, ZMIZ1, ZMYND8, ZNF217, ZNF281, ZNF367, ZNF385A, ZNF467, ZNF469, ZNF552, ZNF695, ZNF703, ZNF730, ZNFX1, ZWILCH, ZWINT

Column: 13046_2025_3568_MOESM7_ESM.xlsx-Up-regulated_DEGs-Common-Up_n_95
Genes (95): ALYREF, ANLN, APOC1, ASPM, ATAD2, AURKA, BASP1, BGN, BIRC5, CCDC167, CCNB1, CCNB2, CDC20, CDCA3, CDK1, CDK5, CDKN3, CERS2, CKS2, COL10A1, COL11A1, COMP, CTHRC1, CXCL10, CXCL9, DPP3, DTL, ECT2, EME1, EPSTI1, ESRP1, FEN1, GALNT6, GINS1, GJB2, HMGB3, HOXC10, IFI6, IL4I1, KIF2C, KMO, KNSTRN, LAMP5, LMNB1, MCM2, MCM4, MELK, METRN, MIF, MLLT11, MMP9, NDC80, NEK2, NUSAP1, NVL, OAS2, PAFAH1B3, PAQR4, PBK, PCNA, PDIA4, POLR3K, PRC1, PSENEN, PTTG1, PYCR1, RAB26, RACGAP1, RAD54B, RMI1, RNASEH2A, RRM2, S100A14, S100P, SIX4, SLC7A5, SMC4, SORD, STARD10, SULF1, TACC3, TIMELESS, TK1, TMEM97, TOP2A, TPD52, TPX2, TRIP13, TSPAN1, TYMS, UBE2C, UBE2S, UBE2T, UHRF1, ZWINT
